Paper: PMC13650788
Source: Rummagene, which extracts columns of genes from supplementary tables. Genes are given as human symbols even where the study used another organism, and not in the table's order.

Column: ADHM-15-0-s001.xlsx-Capillary-gene
Genes (2296): EYA3 CHD8 UCHL3 ZNRF1 ZNF148 SRGN CDC40 SNRPD1 DAP PGD KLHL24 SMC5 NEDD4L ZMYM2 ZNF521 ACER3 PPM1G MAP4 TMEM219 NLRC5 ZNF512 ZEB2 TSPAN14 PALMD ACTR2 SPTBN1 OSBPL1A MAP3K7 LUC7L NUP153 STK39 SRPX USO1 FAM107B PDE10A MAPK1IP1L S100PBP LDLRAD3 TTC28 IFITM3 CAPZA1 DDX60L NOP10 MARK4 ORC2 CCND3 UBN1 KBTBD2 ID3 MTHFD2 AFMID GLIS3 PARL UFC1 PPP2R3A PEBP1 DAB2 PPP3CA SRSF5 WWC3 RNF217 TXNIP HSPG2 REXO2 LPGAT1 PKIG CBL NAGLU ARHGAP24 LCOR FAR2 ZFC3H1 ZFYVE9 VPS4A KAT2B MAN1C1 PFDN5 PRMT1 SUZ12 MMP2 DPH6 TMF1 MCFD2 TBC1D1 RC3H1 MAP3K3 CFAP97 CSNK1G1 COG5 FOCAD VPS45 ANKRD36C SLTM SRP14 DHX32 ERLEC1 MACROH2A1 NAP1L4 SIPA1L3 BRD10 NEDD4 ZNF638 EIF4B PIAS1 TMEM123 DNM2 ADAM19 PDSS2 MAP4K5 TMEM117 FLRT2 THSD4 EIF4E2 EMC3 RNPS1 PELI2 PPFIA1 TXNDC5 NMT1 TIPE1 GBA2 NKTR THOC7 SARS1 UFM1 FAM91A1 PLCG1 GLUD1 EPAS1 PGK1 NREP LNX1 PSMB1 CD63 CD2AP IGF1R PHLDA2 VRK2 S1PR1 CASD1 STARD13 NES PPP2CA RARS2 MRPL22 YME1L1 CHM YY1 SEPTIN9 HSD17B4 NFIA LPAR6 UQCR11 OSBPL10 CEP83 PRMT2 ALS2 SCAI UBE2R2 CAMKK2 SRFBP1 SYTL4 TAF1D PRKCI KANK3 NUP98 ARID2 CDH13 SLC25A29 CBX5 VOPP1 PPIC TLN1 CAAP1 ACAP2 SRRM1 ENAH INVS NAA16 RUNX1 GAB1 KLF6 EXOC5 PPIP5K2 ITSN1 TMA16 LSG1 EXOC6 CRBN CYRIB PLCL1 SPPL3 TEK TTL CAPZB GPAT3 SUSD5 ICA1 NIBAN1 LOXL2 TMEM65 SPIN1 HLA-C SEC24A VWF MICAL2 HDAC4 USP24 PARVA TOM1L2 ABCE1 MAPK8 ANP32A PPWD1 SULF2 PITPNC1 POM121 ECD FBXL7 DICER1 ADD1 ARID1B CD44 CBLB ADD3 MEIS1 NR1D2 SAP18 SRPRA SPAST ATP6V0B ZFAND3 XRRA1 TSPAN9 DCAF13 INPP1 JADE3 KRTCAP2 MFAP3 GPCPD1 BICD1 CPQ ULK4 FKBP1A EIF2AK3 SNCAIP FAM124B RASA2 SON ANXA5 HP1BP3 ODF2L PDE7B RAB10 FBXL2 UACA IP6K1 CNOT2 RTN4 RAB27A UBE3D ACVR2A RIN3 MSR1 RAB2A XRCC5 DESI2 ZYG11B COL27A1 SPG7 FBXW2 CSTB MYOF ASAP2 CMTM3 SUN1 CDC123 CDKAL1 RHOBTB3 SFSWAP TFDP2 PHC3 PIK3R3 FAM219A FBXO42 EFEMP1 PDS5A HACD3 MAGED1 USP6NL GMDS NGLY1 PRKACB OAF TPO RNF7 LGR4 CD34 TES KMT2D WDR59 PRR14L PCED1B S100A10 TXNL4A CD151 KMT2A SRSF2 TRAPPC12 VAV2 GOLGA4 HSD17B12 PNP KCTD12 WDR35 BRI3 WDR12 ZFP91 TBC1D2B EP300 ASCC3 RNF145 EPRS1 KDELR1 LARP1B TNS1 MAP2K6 TXNDC17 TP53BP1 PHPT1 NRG3 DBN1 CFAP54 ARHGAP12 RTF1 MEF2C CHIC2 PFKFB3 VAMP5 TAGLN2 PNRC1 SIL1 SIN3B SRPK2 RICTOR RNF11 SLC7A6 RAP1GDS1 CTDSPL2 KLHDC10 SLC12A2 CMTM7 ZC3H12C BCKDHB SH3D19 NME7 SASH1 CHFR SPEN DLG1 DYNLL1 IBTK DAP3 BPTF STEAP1B MYO6 CALR EPB41L3 ATXN7L1 IL4R PPP2CB PRSS23 ZNF721 STAU1 PSPC1 CARS1 ICE2 DAPK1 PPIG LARP4 SEPTIN7 FUT8 NR2C2 SNX25 REEP5 LEPROT RNASE1 MGST3 DIAPH2 ANKRD13C ACTN1 LHFPL2 KPNA3 HDAC2 GATAD2B TGFBRAP1 CDC5L SERPINB6 RAB7A CCPG1 CHD1 REPS1 ADGRL4 CEBPZ TANGO6 SCARF1 SIRAL2 RNF111 FUS SNX14 NUDCD3 EDN1 OPTN NFIC PGAP1 CLSTN1 AMZ2 TMEM165 TAF1B DCUN1D4 OLA1 ZRANB2 ELP2 MAP4K4 CMC2 TUBA1C FAM50A CNOT1 RAD23A GNL3 IGF2BP1 OSTC TBCA NCOA6 PLCL2 IPO9 AP3S2 ERI3 NSUN2 RAMP2 TAOK1 AP2M1 PLXND1 GNAI1 R3HDM2 TRIP11 PIK3R1 RUFY2 NME3 HECTD2 MAFF ELF1 SNX9 TSPAN18 HIP1R SNAPC3 SYNE1 NNT SHANK3 COX6C ATP1A1 PDCD10 BTD FEZ2 FBXL20 LDB2 ANAPC11 C19orf53 ARHGEF10 TRNT1 SPCS3 SENP5 UBE2E1 DIP2A VAMP3 NCOA1 GABARAP EMCN GPX1 RNF121 ALDH1A1 AP2A2 PTPN2 GPR173 PHF3 ITGA2 AFDN PPP2R2D RALGPS2 NQO1 EXOC4 HYCC1 COX7A2 FBXO22 FAM13B ZNF532 ARRB1 MRPL3 TNFRSF10B GOLM1 WBP1L COL4A1 IDE ANKRD12 LAMTOR1 GPX4 TMCC3 DENND4A PRICKLE1 ARLN HMGA1 MIDEAS DIAPH1 SAR1A KLHL3 STK10 ETNK1 MRTFA PHF10 SECISBP2L DOCK1 RTF2 CSMD1 DNAJC1 ITGA6 ARFGAP3 TGM2 RAPGEF1 SEC23IP WDR36 L3MBTL3 ZHX2 NDUFAF2 ECPAS MARCHF6 CAND1 EVL ZNF292 NECTIN3 MTHFD2L SLC25A21 NUAK1 MLLT3 GIGYF2 USP34 HPCAL1 MED14 TTC14 DERA WDR41 ILKAP GFOD1 METTL9 ILRUN GNA12 ARGLU1 PHB2 ASRGL1 RASA3 HNRNPAB SMURF2 MAP2K1 HDX PPP1R12B YWHAH CCDC93 TNKS ARPC4 ZBTB46 CMPK1 MAGED2 USP31 S100A6 RGS12 ENG FUBP3 LRPPRC CCDC47 HNRNPA1 CAMSAP1 PRKD2 SGK3 CAV2 FAM120A MARCHF3 FAM168A LRRFIP2 CEPT1 LRRC75A CLNS1A MSANTD2 EXOC1 STAT3 UBE2Q2 ARHGAP23 ZYX PDE7A PLEKHA1 CUL4A DCAF5 PPCDC ALG13 SPSB1 STX2 RBM5 CHST1 TULP4 ANO6 TASOR2 NSD1 ARHGEF26 USP53 EPHB1 RSBN1L KPNA4 SLC4A7 CLINT1 EHD4 IVNS1ABP AFTPH SARAF CNOT7 LASP1 THADA CERK CCDC138 NR5A2 TRPC4AP RASSF2 AP3D1 NUP214 GBE1 ZDHHC13 QKI PSMG2 OGFRL1 IPO11 MRPL33 BTBD7 GBF1 CCL14 SLC30A5 CCN2 VPS36 ARHGEF18 IGFBP7 PMP22 SLC25A32 SRGAP2B OTUD7B FNTA SH3BGRL3 ANO10 CPPED1 FOSL2 NOL7 CKAP5 GNG12 BRD9 NUP42 FBXL5 DDT COPS6 AGPAT3 USP14 SPTLC1 ARHGAP31 RHOB BCL2L14 SUDS3 ZMIZ1 SCARB2 HOOK3 LMBRD1 CRPPA SLC25A26 HEATR5A MCU XPO4 BICRAL DTD1 GALNT1 CDK8 SLF1 PIM3 ACACA ORC5 TMEM161B DRC8 AFAP1 SOX13 HSPE1 ITPR1 SDCCAG8 RILPL1 ZFYVE28 CSNK2A2 SRI COL4A2 FARP2 GHITM FMNL2 JMJD1C ZNF708 CACUL1 LRP5 DHX29 FXR1 TAB2 ADK CASP3 SRSF1 HNRNPA2B1 TXN ME1 CLEC14A NOX4 EFNB2 CMIP ACLY HLA-A RNF149 IGF2BP3 ADAM15 PSME1 ARSB SND1 PKD2 SLC12A6 UBC LRRC8B CSGALNACT2 SINHCAF KLHL42 RBM8A SERF2 PLEKHG5 COL12A1 FHL2 ST7L SCFD1 ACO1 CDC14A FBLIM1 RNF144B PIKFYVE MRPL42 GUCY1A2 TRPM7 CPNE1 SEL1L3 EXOC2 ACE SEC22A KLHL29 NAA38 TRA2A NDFIP1 HDAC8 NDUFC2 EMP1 RFK ANP32B NOL4L SNTB2 SCAF4 SPIRE1 IST1 MECOM ANPEP RSRP1 RSPRY1 TPP2 RABGEF1 PPM1D GMPS XPO1 AGO3 NDUFAB1 ATP2B4 ACTR10 CYB5B VPS51 HSPA9 TPST2 PTPN14 MED27 DTNBP1 KMT2C TBCK POC1B FAM193A EMSY ANXA6 PREX1 PSMD1 RBM17 ATOSA VEZT ARMCX3 ABI1 ZMYM4 PTPN1 CHD4 RABGAP1 EIF4A2 RHOBTB1 BAZ2B NECTIN2 TRIM27 ZZZ3 GOLGA3 SMURF1 ABCA6 HLTF F11R ANKLE2 TASOR DCUN1D5 MAPKBP1 CMTM8 SLC44A1 SF3A3 C11orf58 WDR20 HEATR5B MGST1 GABARAPL2 CDK12 PLPP3 TOX4 SLIT2 H3-3A PLA2R1 CHSY3 ATP5MJ NDUFA10 CAB39 TPST1 ATRN TFPI NFAT5 TJP1 INTS9 PRKDC PAK2 PSD3 WWP1 RALBP1 CPNE8 PRDM2 TRIR CTTNBP2NL ATP11A PRCP ATP5MF LGALS3 KAT6B CCAR1 MTHFD1L MRPS28 ZDHHC2 PRKAR1A USP9X TBC1D12 SPRED2 LYPLAL1 APPL2 HECA RO60 HSPA5 RGL1 TPGS2 WRNIP1 ADAM23 SAMD5 ATP5PF RAI1 SUFU NCOA3 SNX6 ADIPOR2 N4BP3 FGD6 PDIA5 NSD2 FBN2 CDKL1 PROCR PBRM1 ELP4 TEAD1 MYO1B NFKBIA PSIP1 SLC71A2 USP47 BACE2 DDX31 CHD2 SPRED1 SNW1 MSRB3 PAFAH1B1 SLC25A12 EP400 CHD9 TSG101 ATF2 INPP5F RNF130 TOP2B ARMC8 CAVIN2 WWC2 TIPE3 NLRP1 ATXN10 ARHGAP21 DST PTPN4 NAV1 NSD3 EOGT COX4I1 SYNE2 ZC3H7A PTPRG HNRNPA3 CSE1L NSRP1 FNBP1L MTF2 PTCHD4 FSCN1 HNRNPH3 OS9 NAA15 UQCRB ROBO1 KLF12 PHLPP1 HNRNPR CAPN2 XXYLT1 DEPDC5 SF3B1 HSF1 ARID4A PUM1 KLC1 GALNT7 TM2D1 SYNRG SNX1 EGFL7 PPP4R2 CDC42SE1 FAM89A PPP1R13B WNK1 HBS1L SELENOW NSUN3 TAF2 SUCLA2 SPARCL1 HES1 ARL6IP4 PRSS2 SAMD4A ZC3H14 FN1 HADHB INPP4B DUSP6 HIVEP1 FAM13A NCOA7 GALNT6 ATP8B1 PSMC1 PRKAR2A CERT1 ARL5A GOLGA5 IL32 CDH5 CCSER2 RAD54L2 GIMAP4 ZNF83 CALD1 TMEM14C NOL10 FOXK1 CYRIA CNST RARS1 TTC17 SETD2 GATAD2A COMMD6 STRN PRKAR1B ADAM17 SYNJ1 RBMS1 OSBP2 DPP8 ST6GAL1 ST3GAL1 PGS1 ANO2 PPP4C ANKHD1 HMGN3 DIP2B TUBA1B MICU3 UBXN4 NDUFA12 USP12 AFG3L2 UGP2 TRAF3 PMM2 COL6A1 LNPEP RNF146 STX8 HSP90AA1 LYN SVIP SSH1 TENT2 H3-3B NLGN1 SRSF7 UCK2 TENM3 SLC9B2 TMEM50A FNBP4 INPP5D ITPRID2 PCSK5 PSMA5 ROBO4 SHE ZBTB8A PNN SCN9A KITLG ATG14 UBAP2 YIPF4 BACH1 ADGRE5 MICU1 SLC35E4 MYO5C ASH1L DDOST FTH1 PDS5B TM6SF1 HERC1 EVA1C HMGXB3 GJA1 MTCH1 VAPB INTS10 PITPNA TMEM41B TRIP12 SYNJ2 ZFAND6 LRIG1 STK38L SANBR TAF3 PTTG1IP ZNF106 UBE3C TUBGCP3 ATXN3 PACS1 PPP6R2 CPT1A TEAD4 EFCAB14 SRSF9 DRAP1 WARS1 RASA1 APBB2 YJU2B CKAP4 TNFRSF10D MGLL CADPS2 PALM2AKAP2 LEPR EID1 LYST PHF20L1 CLDN14 NR3C1 FAM222B TM9SF2 RHOT1 SHISA5 AKAP8L OCIAD2 ATF7IP TRIM38 CDC42BPB ANTXR2 HMGA2 SUCO ILF3 ARHGAP29 COPB1 GPBP1L1 PHYKPL DOP1A MAPK14 CCDC88C ETV1 TTC13 RIN2 MYO9B ATF7IP2 CABIN1 IARS2 MID1 UHRF2 ECSCR ADARB1 GLYR1 HIVEP3 ELL2 ZNF33A TMEM181 USP36 MTMR6 COPS2 FILIP1 HIVEP2 TCTN3 ITCH ZNF75D FUBP1 PHIP ITPRIPL2 RAB28 PRXL2A RHOJ CHD3 NT5E FOXN3 XPNPEP1 NDUFB4 DENND1A PLAG1 CDC37 DIDO1 PELI1 STX18 ZNF326 DHDDS LRIG2 PRKCA MTSS1 CCDC85B NUFIP2 YAP1 BCR GLB1 DDX42 HACE1 TOX2 CSPP1 SH3TC1 TPR DDX52 SUGT1 ARHGAP5 SORBS2 POLR2A LMBR1 BRWD3 ESCO1 EDEM3 DNMBP UBE2K DISC1 MYEF2 CALCOCO2 SLC38A6 PTMS MCUB GNB2 PRDX5 CD93 FABP5 FAM241A CYP20A1 PPP3CC MAVS ARHGEF12 SMARCE1 RRP15 SCHIP1 UBAP1 LRCH1 NUCB1 MYO19 NFKB1 RBMS2 SEC23A CTNNA1 RAPH1 COG6 GOLGA2 KIAA0586 MGP ITPKB YPEL2 MGA HS2ST1 AP2B1 ESAM NRP2 RNF216 DCTN4 ATR IK ZNF800 FBXW11 KDR PDCD11 APLN RABEP1 TECPR2 AGK ARIH1 B3GALNT2 THSD1 DIS3L2 ATM VMP1 PLAUR PML ATP5MK PAICS GALNT11 BCAT1 ITGA5 SAFB2 KLF7 TAF1 SEC61G CHN1 AGPAT5 STIM1 ARPC1B AGPS TSEN2 ZMYND8 CCDC6 RMND1 MTCL1 EFCAB13 PDCD6IP JUP ANKRD28 AHNAK ARHGAP35 HIF3A SRBD1 PIP4K2A HDGF CAV1 RAF1 TLL1 SLK FGFR1 LATS1 RHBDD1 CRACD UBR5 CRK IFT88 SMC4 CTSC ESYT2 ADGRA3 PUDP PCGF3 NUCB2 CBFA2T2 COX10 DDX46 UBE2E2 IGFBP4 EXOSC10 FNDC3B BMP6 TRA2B ZNF609 TLE4 RERE WTAP MME USP48 DENND4C TRIM33 DNAJC5 CAMKMT PCNP GOLM2 RIF1 MTUS1 LHX6 FCGRT KIRREL1 DNAJC10 KIAA1549L ADGRL2 ATF4 FGD4 GRAMD1B HNRNPK WDR70 CCM2 TIMP1 AEBP2 ATP6V0E1 TECPR1 CARNMT1 ARHGAP18 USP13 MTCH2 KATNAL1 MPZL2 PUS7 KMT2E C6orf141 CSRP1 PACSIN2 TOMM20 EXT1 PHC2 RALA CLU TGOLN2 ANKRD17 STK38 CD99 U2SURP EBPL RSL1D1 ZNF438 SRP54 ADNP ST8SIA4 ZEB1 RMDN1 BAX LARP1 TRIQK PCDH7 MT2A COPA POLR1D BBX MAST4 DENND5B PDLIM5 EML4 ARID1A NASP DDX50 NCKAP5L RYK PRPF40A STXBP4 NCOA5 LMAN1 RBM25 ITPR2 APTX EIF5A PAPSS2 RAB8B NF1 COTL1 RELL1 FLOT1 FCHO2 HTRA1 KIF13B TACC2 CHMP4B TLK1 OSTF1 WASF2 WASF3 CFLAR XPO7 OST4 CLTB PCDH17 POU2F1 DCAF6 MANF ZFP36L2 CUL1 CDK5RAP2 ZBTB16 SEC61B USP4 LPIN1 COLEC12 TMA7 VDAC2 RHEB TAF15 HIPK2 PRKRIP1 AGO4 SMG1 PDXDC1 METTL8 CCT2 EIF2AK4 TBC1D15 CRLS1 ATP5IF1 PPHLN1 RAI14 TCF7L1 TOR1AIP2 WNT2B ZC3HAV1 COL8A1 MAGI1 PRRG1 NDEL1 SCAPER TP53BP2 TMEM59 VKORC1L1 SQSTM1 PFDN2 OGDH MTDH NRP1 DOCK4 MSRA PIK3C2B KLF2 AP4E1 SRRM2 PREX2 COL5A2 CORO1C PODXL CNOT6L MIA2 MKLN1 BNIP2 UBE2L3 PKIA CHURC1 GSE1 TUBA1A MOB1B WASHC5 VPS29 GOSR1 FIS1 RNF4 ARPC5 SPATS2 GXYLT1 GADD45GIP1 SH3BP2 AP1G1 LARP4B EIF4A1 LTBP1 GABBR2 UPP1 KIAA0232 PTGR1 ATP6V0A2 GLCE FRMD4B SETD3 FTL MAX AP2S1 CLIP1 TCEAL9 ARFIP1 ARSJ PTCD3 SPART FOXK2 NDUFC1 DGKH RBMS3 WSB1 MARCHF5 ATP6V1F ARHGEF3 FOSL1 ZFHX4 CNOT4 ELP3 LRRC28 RCC2 QSER1 PSMA3 RAD50 CRY1 SCD5 GCFC2 APC PRMT3 ZNF618 PDGFD FRMD6 CPEB4 TRIP4 ARHGAP32 KIAA0040 NARS2 IGF2R SPOCK1 RIMKLB UBXN1 DNMT1 SRPX2 SIK3 NFATC2IP GDI2 STX16 TARS1 LAMB1 RESF1 TMTC4 MYCBP2 ANKIB1 SEMA3A ANXA2 TNRC18 VPS35 MINK1 YLPM1 RANBP1 PRKG1 PTS USP33 LHFPL6 SMAP1 ODF2 STK17A SSBP3 DAD1 PDZD8 HERC4 CASP10 SPRY1 PSMA4 DHX9 MAP3K20 MT1E PCNX1 YPEL5 PEX14 NALF1 PLEKHM2 BTF3 ZCCHC17 SOS2 PTRH2 TALDO1 PRKAG2 PPP1CB TM9SF4 GNG11 G3BP2 PRPF40B SCFD2 DIPK2A BDP1 VPS53 PCM1 C2CD5 VPS4B HIP1 REL HINT1 TET3 B4GALT5 SYMPK PKP4 PLSCR4 TMEM260 SLC3A2 LAP3 SF3B3 NPEPPS NPLOC4 EPHB2 PDE3A SUPT3H FLI1 CDC42EP3 ZFR RBPMS RNF115 TNIK F2R ZNF254 FIP1L1 RUFY3 GOPC KLF3 MAPK8IP3 SOX7 LCORL KCMF1 NBN AKAP13 NFIB ZNF207 ADAMTS18 NEDD9 TTLL11 DDIT4 STAU2 ERGIC1 DROSHA TBL1X TFPI2 KAT6A SQLE TGFBR3 NAV2 ST3GAL2 ZNF451 MYO10 HECTD4 NIPA2 RBM27 SHLD2 DMXL1 OSMR ARL6IP5 MRPS5 RB1 FYN CALCRL HSPA4 RB1CC1 FSTL1 PLXNA2 UBE2H GSN MCC SMARCA2 ZNF827 LIMCH1 NAA25 MAN2A1 SESN3 DELE1 CUL3 LRCH3 GNA13 MTMR12 CLEC16A UBASH3B PIP5K1A HSPD1 EPB41L1 SPPL2A LIMD1 GAK RASGRP3 EEF2K WDFY1 PRR5L MYRIP RREB1 FAM168B RALGAPA2 CLOCK SOD2 YES1 ILF2 SRSF10 SKIC3 JCAD SFXN5 CREB3L2 ATXN2 ABCC1 ENOX2 RRAGB PDCD6 NLGN4Y QSOX1 NR2F2 AHCTF1 NR3C2 ARID4B NRDC SMG7 SKAP2 EIF4H EPS15L1 LRIG3 RGCC RASIP1 MTX2 LANCL2 GTF2F2 UBE2J1 PHACTR1 VPS13C MICOS10 RBM4 PSMB3 CHKA GAB2 ECE1 SH3BP5 CCDC85A DNAJC15 BCL2L1 RASGRF2 RAPGEF5 ARIH2 ZMYND11 UQCRH HEBP2 ENO1 INO80D CSTF3 KDELR2 HLA-E PITPNM2 INTS6 GON4L LAMTOR2 DDAH1 TIMP2 TBC1D9B CASP4 PRKAA1 GSTP1 EHBP1 RABL6 MAP1B PSMB7 ARHGAP42 SARNP TMCC1 DOCK9 HUWE1 FBXO9 STRN3 PXDC1 BMP2K SCMH1 MESD NCBP3 FBXO28 TBL1XR1 POLR2L ANXA7 OXSR1 PCMT1 MBOAT7 FAM120B RUSC2 ARFGEF1 ZBTB1 NUDT4 IQCK OSBPL9 MGAT5 HNRNPC KALRN RIC1 PHTF1 PHF20 GAS2L3 FAM114A1 BCAR3 CLEC1A GRB2 CAPRIN1 PLK2 KATNBL1 ADAMTS6 CRIM1 PIK3C2A RBM26 DCP2 WIPF2 RABAC1 TCF3 CCNL2 CELF1 RPH3AL ARHGEF2 SESTD1 SF3B2 WIPF1 LYVE1 SUMO2 XPO6 B2M CPEB3 MID2 TRAPPC11 UBE2O SMAD3 HOXD3 SMC6 FBXW7 RIC8B PTEN TMEM44 AGAP3 TOMM5 INSR FNDC3A ZC3H13 NT5C2 KLHL4 RNF169 CACHD1 MAML2 USP10 ATP6V1D JUND GOLGB1 BLTP1 MIGA1 CGNL1 PTK2 MYH9 TACC1 UBR1 MBNL1 PCDH10 TBC1D4 TBC1D5 CIRBP XKR6 SETX PNISR FAM204A KIT MORC3 PLEKHO1 GPATCH2 ZKSCAN1 DNM1L MRPL1 PTPRB KLHL5 CMSS1 PTP4A2 ST3GAL6 HIBADH MED13 ARHGEF28 OCIAD1 DAAM1 PAPOLA WDR1 HMGN1 TSC22D1 PTGES3 UBB TTC19 RTN3 BAZ1A CD59 CBR4 GALNT15 AOPEP TTC3 DPY19L1 GDPD5 ANAPC7 GAPVD1 UCHL5 UGGT2 SNCA RAP1A BMPR2 MMRN2 AGPAT4 ATP6V1A ARL8B PPME1 HECTD1 TCFL5 TMED10 NPHP3 TGFBR2 ALMS1 NAV3 TMEM245 ICAM2 USP45 VTA1 FMNL3 CNKSR3 ZNF124 MGAT4A ERBIN SH3RF1 ENTPD1 TCF12 DACH1 ECHDC1 TIAM2 LSM12 HDLBP NOD1 NONO DCLK2 ROCK2 DCBLD1 GDF15 EPN2 COA1 HNRNPH1 CNTNAP3B ZNF710 EIF5 ELK4 DDX1 PLS3 RNMT RBM41 HRH1 MON2 PCNX4 ZSWIM6 SLX4IP NBR1 GLG1 SLC25A37 DGKE ST7 PFKP SREBF2 RAB11FIP3 SELENOI SUMO1 ANKRD36B MAML3 CCN1 SEL1L ORMDL1 SLC20A1 NSMAF PITPNB ITPRIP TMBIM6 RCOR1 KIF2A CTSB PTPRM PAWR EFTUD2 SMARCB1 UBE2G1 COPB2 DUT ATP5MG GSTO1 SGIP1 PPP1R14B ATPAF1 LTAP1 PDGFB CDC27 PPP6R3 CCNG1 ERICH1 MED15 ZHX3 IFITM2 AHRR TMX3 PICALM RTTN DNAJB6 NEDD8 SNX3 KLHL20 TBC1D9 SPG11 PPP4R3B AGO2 GORASP2 FERMT2 GPALPP1 ARB2A DHX57 IKBIP PSMB5 ARHGAP26 CDKN1A COBLL1 STMN1 TM4SF1 PACS2 SLC38A2 HADHA SOS1 ABCC4 ANGPT2 SLC4A8 TRAM1 UBR4 GFPT1 DDR2 RCOR3 STIM2 GRB10 ACVR1 NEK10 ZNF366 USP32 HDAC1 MAP4K3 CCDC66 EIF2AK2 SLC7A11 VEPH1 SACS ABL2 STK4 SH3RF3 WAPL ARHGAP28 ETF1 NEK6 CSNK1D SH3PXD2B SRP72 TMEM243 MSN RNF38 CCDC12 DPYSL3 DGLUCY EIF2B2 NIPAL2 MYO1E PLEKHM3 PLCB1 TPK1 GPRIN3 TRAM2 SENP6 CRLF3 RASAL2 LAMC1 ZNHIT6 CBFB ANKFY1 KIAA1671 PNPT1 ENTPD4 GSK3B TSPO RAB3GAP1 CEP68 H1-10 TCF4 RALGAPB GPHN INO80C RHOA SH2B3 LBR BLTP2 MEGF9 MARK2 TOGARAM1 MPRIP PLD1 XRN1 TOP6BL ABHD18 SHPRH RAB3GAP2 ASXL2 ZNF706 MTMR3 PDE4B SNU13 HNRNPDL SLC9D1 MDM2 PRPSAP1 TAOK3 CAPZA2 P4HA1 TNRC6A ANKRD10 SET TOMM6 ETS2 CEP350 NOTCH1 OTUD4 KDM2A RFTN1 CEP290 SREK1IP1 HYCC2 EXOG FBXO21 NOP53 CRIP2 WIPI2 TRIOBP RBM19 TRAPPC8 CSNK2A1 PREP HDAC7 SLC35F2 MYSM1 BLCAP FYTTD1 SS18 CAMK2D CDK19 NUCLEOLIN ARMH3 HECW2 SEC62 UBE2F TBK1 AAK1 NUBPL INPP5A UBN2 CCT3 TUG1 TFCP2 SPTAN1 NDFIP2 PGM2L1 KMT5B CCNY MACF1 GREB1L PAXBP1 MTAP UBE2E3 TMED3 UBQLN1 LRRC8C FNIP1 SPCS1 MET FSD1L FBXO38 DLC1 CAST PPP2R5A NDUFB1 SRSF11 BEX3 EPHB4 TOX LRMDA ABLIM3 SHB VASH1 GSPT1 CPNE2 EIF4E SMARCA1 FOXP1 RNF152 RER1 SEC31A PIGG CD55 DAPK3 DHX36 DAB2IP KPNA1 SLC9A1 RAB6A MIF SYT1 KDM3B LRRK1 AVEN PSMA2 UFD1 PGF FLNA SELENOH PRR13 USP9Y CDK6 MRPS25 SMARCA5 S100A11 CERS5 SACM1L WDR33 TRRAP CDC73 CDH2 CRTC3 PTPRK SRGAP1 MAP2K4 SVIL MSH3 DTNA RFX3 GULP1 FBXO34 ATP5F1C SKIL SBDS HLA-B SUSD6 MMS19 APPL1 COPS9 CHLSN NID1 LAMA4 REV1 TNFSF10 DYNC2H1 BTG1 RPGR MTR CLIC4 TTC7A BRD4 APEX1 UBXN7 WWTR1 AP1S2 BCCIP AGFG1 ASCC2 ROR1 TBCB RNF19A SH3GL1 EFNA5 ARHGEF7 PSMC6 SLC16A7 ITFG1 PSMB6 MEOX2 AFF4 TASP1 LRRC1 MLXIP AUH SBNO1 MMP16 FAM177A1 WAC ARHGDIB ZZEF1

Column: ADHM-15-0-s001.xlsx-Venous-gene
Genes (1438): SUPT16H ACTB ATP6V1F RASSF8 TAOK1 HIPK3 CCNL2 MAGED2 HNRNPF PLK2 TMEM181 STEAP1B PSMA6 MAN1C1 RNF115 SNX13 PPIB RPN1 ATP11B GNAS PHKB HOMER3 FBXO11 BCLAF1 ZFAND5 YWHAQ NUMB KPNA1 ITM2B HSPA4 ATF7IP CCN2 MET MAN1A2 GSTO1 GBE1 STXBP5 PIBF1 CDK13 PEAK1 ARHGAP18 DIAPH2 FNBP1L ATF4 CTIF DPYSL3 TM9SF2 ATP2C1 GADD45GIP1 HDGF PRICKLE1 JUP WAPL BMERB1 XRCC6 GABARAP RAN PCBP2 SLC38A2 SDCCAG8 TGFBR2 PROCR PHF20L1 POLR2L OLA1 PPP2R3A CLEC16A CRTAP AGO3 TCF4 TTC17 SYNCRIP NF1 RAB13 PFDN1 RUNX1T1 GPX4 TMEM219 INTS6 MYO9A STRN MARCHF7 NPEPPS BMPR2 COMMD1 YWHAB CDK17 JAZF1 CHSY3 BAX RCN1 JMJD1C KMT2A VPS13D ZFC3H1 BICD1 PDIA4 CYCS ATP5F1B CSNK1E APEX1 TAX1BP1 DDIT4 MAX SUMO1 RIN2 ATP5F1C FAM50A TMCC1 ACAP2 SH2B3 DRAP1 PPFIA1 KDM5A SRGAP1 ITGA2 GAB1 TGM2 PSMA7 ARHGEF7 CMIP SENP5 RABEP1 TMED10 SULF2 SERPINH1 PTMS ST13 FBXL5 AP2B1 NBDY AP2A2 TNRC6B PHB2 TNRC6A TENT2 TCF12 CALD1 SLC39A11 GALNT1 ZEB2 EMP3 RNF152 GIGYF2 BCAR3 FSCN1 CSNK1G3 UBR3 MON2 ADGRL4 SNRPF MYOF SON PNRC1 TRRAP AVL9 H1-10 IGFBP7 SPIRE1 HELZ PAFAH1B1 CHN1 ZFAND3 WASHC4 RC3H1 ST6GALNAC3 HSPA8 EFEMP1 CDK14 EPB41 CSGALNACT1 UBR5 ATP2B4 RAPH1 ABL2 CSNK1G1 ZNF609 WWTR1 PRMT2 FKBP3 RERE SEPTIN11 SMARCA2 ZFP36L1 ENG MRPS5 AKT3 CALCRL PRKG1 KDR LRRFIP2 ERH PRMT1 DIP2A OPA1 EIF1 APP ZNF292 TCEAL4 FAR1 CTNND1 ZNF644 MT1E APRT GRB2 PPP6R3 CHD2 TIE1 SLMAP BAZ1A PHF20 NFAT5 GLS COL8A1 RIC1 PTEN PTPRB HDAC2 PARVA JCAD NUAK1 NDUFA13 TKT EEA1 NFIB MAP4K3 TBC1D4 ZNF207 PTBP2 UBAC2 EHD4 ZNF451 MDM2 KMT2E NOX4 BCAS3 ADAMTSL1 ELMO1 WDR33 ATP2B1 DYNC2I1 TLN1 CDYL MKLN1 TEAD1 TNFSF10 CBLB PEBP1 TMED3 DCAF6 TMEM135 TCF7L2 NLK TLE5 FLNB MARCHF3 MNAT1 ITPR2 OAZ1 PTBP3 LHFPL6 NIBAN1 CSPP1 PTPN11 ST6GAL1 WASF2 USP3 ELF2 LEPROT GARS1 PITPNC1 CCSER2 ANKRD10 PPA2 SNW1 MED27 WWOX METTL15 ST3GAL3 PCNX4 PLSCR1 RFK CD81 TPM2 COG5 C12orf57 PABPN1 MFAP2 ARHGDIB NDUFS6 TUBB6 NUP214 SCAF8 CTNNA1 RBM3 OSBPL3 COX16 FOXJ3 UGGT2 ZBTB20 ZC3H13 ASH1L NLGN1 MED13 FAM114A1 SEPTIN9 PA2G4 ASAP1 ABI2 ATP5PB MAP2K1 IARS1 EIF3A BRK1 SOS1 TSPAN5 OPHN1 FGD5 RGL1 PKP4 SNRPE EBPL UVRAG MTSS1 ANTXR1 PSAP VOPP1 ATP5MK RPLP2 PDS5A CDC50A NUCKS1 STK32B CDV3 RAP1A FBN1 SERBP1 NAMPT USP25 RFX7 SSBP2 THBS1 EPB41L4A PBX3 BTBD9 UBA6 TARS1 COMMD10 DDX21 ATP5F1E SEC24D NEMF SMAD2 BRAF PIK3R1 MEIS2 DNAJC1 DOCK9 EVI5 CTSB HNRNPH3 IGF2BP2 PPDPF KMT2C USP15 ZFPM2 EIF4G2 VPS13B TCEA1 CANX WDR1 RORA B4GALT5 CNOT4 RNF111 GSPT1 HNRNPA1 MYO9B ROCK1 UPF2 SPTBN1 ANKRD50 ADAMTS18 ZFR DSTN PRCP BCAP31 UBE2K TBCB RCOR1 RYK CLIP1 NAV1 PSMA4 LUC7L2 SSH2 YWHAZ KALRN TFPI2 HS2ST1 PCMTD1 PTMA AOPEP NPM1 NRP2 FAF1 ARF1 CUTA AP2M1 TRAPPC9 LAMP1 TXNIP SRPK2 EIF3D TMEM65 VMP1 ECPAS SNRPB PLD1 MYO1B RHOB RDX MACROH2A1 EIF3M H2AZ1 WDFY1 LRRC75A SRI CD93 EIF2S2 GSE1 CCDC91 DNAJC10 PHF14 GGNBP2 GNAI3 COX6B1 PPP2R2A MSI2 SECISBP2 AFAP1 ADAM19 CSTPP1 MAP1LC3B OGT SPPL3 EHMT1 ARHGEF10 DYM USO1 PDE4B HPCAL1 SMARCA4 RABGAP1L SCFD1 REV3L NAV2 NFKB1 FARS2 PTPRM SYF2 TRAM2 MGST1 LAMC1 TXN ITCH UBE2E1 BSG TTC19 SREBF2 SF3B2 MAP1B CAPZB ACTG1 RSL1D1 TAF1 ELF1 SEC62 R3HDM1 COXFA4 EIF3F SNRK DLG1 SET NBAS FMNL2 DEK FUS SEC63 NCOA1 GNB2 NARS1 AGPS MARCKS GLO1 SRRM1 ANP32B GOLGB1 SIN3B ABLIM3 UBE2G1 LPP HMBOX1 CCDC88C MYH9 NSA2 DYSF ZZZ3 DAAM1 TMEM14B MBD5 GMDS KDM2A SEL1L3 HSPE1 IL32 KTN1 RNF149 SLC7A11 ASXL1 SCHIP1 PIAS1 PTPRE ATF6 GLIS3 MYH10 SIPA1L3 SH3RF1 ESAM LGALS3 CRIM1 YME1L1 SRGAP2 AGO2 ZNF148 KIAA1671 RASSF3 SPIDR CELF1 AAK1 FLRT2 PDS5B BGN RICTOR SLC44A1 EIF3E PPP3CA DBI ARID2 MCTP1 MYO1D TMED2 PHPT1 ERICH1 USP47 USP31 KIT PDE3A MBD2 RANBP17 PGK1 GLCE DNAJC3 CST3 HIBCH ZMIZ1 DAPK1 UBE2H FERMT2 GATAD2A PARD3B SKIC3 ANXA2 IKBIP MSRB3 MCAM PDLIM5 UBR1 COL6A1 LATS2 TNFRSF10D TIMP2 PABPC1 DNAJA1 ANKS1A ATXN10 XPO4 RGS3 ADAMTS9 TRPC4AP HDGFL3 CHIC2 ARFGEF2 SSBP1 EIF4B SETD2 KLF6 SWAP70 ZMYND11 ZMYM4 RIN3 PTGES3 MRPS34 STK3 ITSN1 LMNA STAT1 MLLT10 MCPH1 PAN3 UBXN1 TMEM263 PPP4R3B NUTF2 EIF4A1 FAR2 CALM1 SH3RF3 PDCD6 SOX4 MORF4L1 IGFBP4 CAMTA1 APPBP2 FCHO2 BTF3 NSD3 MAN2A1 CREB3L2 NDUFS5 FGFR1 YARS1 RAB3GAP2 SCN9A MPZL1 ZMAT3 MICAL2 CCT4 GSK3B FHL2 CDYL2 RAB2A TCP1 LDHB NDUFV2 EMP1 YBX3 SRGN ADGRL2 ARRB1 PHACTR1 SKIL MTMR2 EXOC6 TGOLN2 RASA2 SLC25A3 FAM120A RASAL2 FBXW11 CCNI HNRNPU LARS1 SND1 MMP2 DOCK1 AEBP2 TASOR2 NUFIP2 CSDE1 UBE3A RPAP2 DPYSL2 PTP4A2 TERF2IP HMGN3 USP10 RUFY3 CCNY UBTD1 NHSL1 NCKAP1 FMNL3 NAP1L1 TUBA1B OSBPL10 ANKRD36 EIF2A ARHGAP24 NEDD9 FNDC3A TUBB SERPINB6 S100A13 VTI1A IPO11 UBE2R2 DCBLD2 KATNBL1 JUND RAMP2 PSME4 MYSM1 DNM2 PRRG1 BDP1 FOXO1 UBR2 KIF13B SNRPD3 IK LOX ECSCR SIPA1L2 BBS9 NAA15 FAM193A TUT4 RNASE1 DHRSX DENND1A HMGA1 RAB10 BTBD10 EIF4G3 PABPC4 TIMP1 PGF RAP1GDS1 LRP6 UQCRB NPTN STT3B CDK8 MYO1E RNF38 ADGRG6 RASGRP3 RAI14 FRMD4A NEDD8 SH3BP5 TLK1 MTUS1 SMAP1 VEZT PUM1 TANK ARIH1 CBX3 LTBP1 NIFK FAM241A ACBD6 PLS3 PKN2 ESYT2 EIF5B GNB4 SH3KBP1 FLT1 RBPMS EIF3J HIPK2 ATF2 GPATCH2 PDCD6IP ATXN1 ARCN1 UBE2E2 FNIP1 PPHLN1 MAML2 EHBP1 PDIA5 VEPH1 SOD1 IER2 ZCCHC7 EPHA4 COX5B MAGI2 TSPAN9 AFDN SHTN1 MTAP NOL7 STARD13 NOP53 ABL1 SASH1 RACK1 ATP5F1A CREBBP TMEM14C JPT1 RTN3 RAPGEF6 CDK2AP1 MAPKAP1 KIF1B SH3D19 ITGB1BP1 R3HDM2 CLDN5 SETD5 GFM1 HEBP2 AFF1 CAMSAP2 SEC24B TSPAN18 ANKHD1 NT5E CCSER1 SARS1 FBXL17 LYPLA1 GAPDH NRIP1 APOD DNAJC15 TANC1 COL4A5 BABAM2 NBEAL1 NUCLEOLIN ARHGDIA NFKBIA TMEM165 ZDHHC14 SLC12A2 LMBR1 UQCRH TLL1 UTRN LRBA HSPG2 SSB CFLAR MICAL3 BPTF CALR SERP1 EEF1G SYT1 VWF DNMBP PACSIN2 HNRNPH1 PKM PRSS23 PARD3 YY1 GATAD2B AMBRA1 AREG GFPT1 SEC31A RAPGEF4 TPM1 FARP1 ITSN2 BRD4 ARL6IP5 COP1 WAC UBE2D2 TTLL5 RALGAPA1 CDC42BPA DAB2 QKI RNF216 C1QBP HSP90AB1 LRCH3 PPP2R5E RPLP0 HECTD4 GTF2I YLPM1 KLC1 SRP72 SNTB2 FCHSD2 TTC3 LYN CEMIP2 VIM ZNF652 UBE3C EEF1A1 RBMS2 SRSF9 SH3PXD2B MAP2K4 AKAP13 NSD1 EIF3L ZMYM2 ZDHHC21 EDF1 PPP3R1 SMG1 SOX18 WDPCP SIPA1L1 ASPH PLEKHG1 ASXL2 HSP90AA1 SSBP3 UQCR10 ASAP2 WNK1 MCU U2SURP RAB5C DNAJC13 ILF2 ABI1 GARRE1 HERC4 SMURF1 DIP2B KCMF1 ITGA5 QTMAN NDUFC2 MDH2 NACA DNAJC21 LARP4B SMS PSMD1 USP32 MSN PBRM1 ZEB1 SPARC FAU EPN2 FAT4 RBM26 RTRAF FBXW7 PPP6R2 NDUFAF2 MYCT1 HNRNPA3 PHACTR4 TMOD3 TACC1 ERG PAPSS2 FILIP1 YWHAG ITGA6 ZNF638 RBMS3 UQCRQ PAWR DNAAF9 MDK DUT ANGPT2 LDHA GPC5 FLI1 CDKAL1 ZNF280D SNED1 DPYD SMURF2 IMMP2L P4HA1 UHRF2 SBF2 MAP4K4 TRIO RSL24D1 SLC25A24 KPNA3 RAPGEF5 TCERG1 POMP PLPP3 RABGAP1 TMSB10 GNAI2 CEP112 FTO COLEC12 EGFL7 VAV2 MEF2A RB1 CDK12 KDM6A RBFOX2 RESF1 RAC1 KAT6A HYAL2 FAM120B RANBP1 RGS12 CCT2 ANKIB1 SVIL RBM33 GTF2F2 KPNB1 AP3S1 ARL2BP MGAT4A GLG1 PSMD14 PHLDA1 PTPN14 S100A6 STAG1 TAOK3 CBL HMGB1 MTDH FYN SFXN5 CHD7 PRKAR2B SHANK3 OXR1 CLASP2 CAP1 L3MBTL3 PTPN12 HOOK3 TRIP12 ACTN1 SIK3 PALD1 NDUFB4 JAK1 FRMD6 MT2A ARHGAP17 NAALADL2 AGFG1 USP24 FAM219A PUM3 BCAP29 NPDC1 COA1 PCNX1 EEF2 PDCD5 INO80 XRN1 RAD51B ATF7 TRPM7 ARFGEF1 ATP11A KLF12 PCM1 PRDX2 FOXP1 EPHB2 EXOC6B N4BP2L2 MAPK1 ARID4B RAB1A DNAJC8 LIMCH1 ATG7 EIF4EBP1 FTL EXOC2 CAB39 EXT1 HUWE1 CYTL1 RREB1 GRB10 FDFT1 GNAQ SMARCA5 LPCAT2 FBXL13 TXNDC5 CDH2 VPS53 PLCL1 ID3 FGD6 NDUFB8 DACH1 KANSL1 EIF4G1 TRAM1 IGF2BP3 ELK3 DYNC1LI2 HNRNPD SPRY1 BRI3 ARHGAP29 EML4 TNS1 KRTCAP2 CLU PSMB3 DDX6 PLXNA2 BNIP2 CLOCK CCDC50 WDR70 STRN3 TLK2 FRYL PHLDA2 TRIM33 PDE4D ETS2 ERBIN MMP16 FGD4 PPP1R16B PDIA6 SMG6 DYRK1A PMM2 SH3GLB1 SLC16A7 GABARAPL2 PIR CDK6 SENP6 BRWD1 FER PACS1 KIF5B HIP1 PIK3C2A COX7B ELOB XXYLT1 FLNA GOLIM4 FDPS GON4L ADD1 PRORP DENND4C TRIOBP CYP51A1 CUL4A BIRC6 ROCK2 CHST11 ABCF1 PLEKHO1 MIF OSBP2 LCORL ERC1 IPO7 ATP5MJ RAB6A PPP2R5A APLP2 ZNF618 BLTP1 CDH5 RBMS1 CPNE5 NID1 ABCC1 HSPD1 HNRNPM ZNF407 HTT DCAF10 UBE2W MCC TOMM7 ANKRD12 PHIP RSU1 TUBA1A FBXL2 VPS13A MYRIP NKTR MAPK14 GNB1 PTPN4 ODF2L GPHN KIF13A CUL5 GALNT10 SS18 CTTNBP2NL RNF19A EPRS1 BTRC PTGR1 BRD10 NRCAM TXNDC17 MRTFB SLC30A7 CDC73 YBX1 SELENOS NDUFB11 NES MIB1 PARK7 TTC7B ZFYVE16 EPAS1 LIMK2 RC3H2 GFOD1 NT5C2 SCMH1 PRKCA ADK SIL1 ATP8B1 CHD9 NUDC YAF2 AHNAK TRIM44 PIP4K2A ATP5ME VASH1 EIF2S3 ADNP SETX SNRPB2 CCT5 LDB2 CEP350 TTC28 WDFY3 THOC7 TAGLN2 NIPBL CAPZA2 FAM222B MARCKSL1 DDX10 DDX46 SPTLC2 HMGN2 USP34 RBM6 UBL5 OS9 SPECC1L MIPOL1 BANF1 NONO PREX1 PRKCE CWC27 AFG2A PCDH10 FNBP4 TBC1D22A CAMK2D GALNT7 PUM2 MARCHF6 PHF21A PDAP1 BNC2 PHACTR2 MARK3 RABGEF1 GOLGA4 ATXN2 ATP9B ITGAV LCOR VDAC2 KHDRBS1 CD151 HSP90B1 SNRPD1 CCT8 SPART CCT6A NNMT EXOC4 CD99 APC CCT3 GPBP1 SNX14 ANO10 CNOT2 CYRIB SMC5 TRMT112 PPIA CADPS2 RHOJ BTG1 YTHDC2 KLF3 CCL14 STAU2 CAVIN1 TMEM131 EIF5A ADARB1 MED13L DHX9 HYCC1 TNIK AHI1 CBFB CUX1 ILF3 LONP2 CACNA2D1 AP3B1 ZFAND6 ETV6 SAMD4A WSB1 VGLL4 SPTAN1 SEC14L1 IL1RAPL1 COL4A1 BTBD7 UACA PCCA HNRNPK DNAJB6 VCP UBAP2 GPATCH8 UBE2E3 RNF169 ZC3H15 MBNL2 THSD4 COL5A2 HSPA5 MRPL52 BAZ2B SNX29 PPP1R13B RAB14 GBF1 CDC14A ARHGEF3 HLA-B ACTN4 TNPO1 CCND1 SMAD5 UBN1 MRPL33 WWC2 CPNE8 PRSS2 BMP6 CSNK2B CKLF SMYD3 MBNL1 SEPTIN10 SPATS2 RSRP1 HNRNPR MGP SAMD5 ANKRD28 FKBP1A ATP5F1D ZNF804A ARL15 TPI1 FBLIM1 THADA DGKH ENO1 ANKRD17 PRKD3 NASP WRN PNISR PITPNB ATAD2B DYNC1I2 YWHAE NCOR1 KDELR1 DDX42 EPS15 MRTFA AGAP1 NCOA3 USP48 ZNHIT1 ARHGAP31 CEP85L CCNH SNX9 SLIRP SKAP2 ELOVL5 NDUFB10 RASA1 LSM14A RAB3GAP1 RNPS1 GASK1B PPP1R12A TP53I11 MYO6 NFIC PSMD8 PRKCH FN1 PSPC1

Column: ADHM-15-0-s002.xlsx-Sheet_1-ligand_complex
Genes (392): MDK SEMA3F SFRP1 CSF1 NDP GPI FGF7 SEMA7A IL18 ARF1 IL34 ITGB3BP MAML2 VWF CTF1 SEMA4G PDAP1 COL24A1 TNFSF13B LGALS3 PAM DCN COL14A1 FSTL1 FST COL16A1 TIMP1 NRG3 SERPINF1 GSTP1 IGSF11 CXCL12 COL11A1 JAM2 ADO SEMA6D ASIP IRAK4 PDGFB CLCF1 CXCL2 HLA-C COL9A2 RGMB SLC6A8 THBS4 COL21A1 GAL BST1 FADD NTF3 RARRES1 TCN2 GDF5 SERTAD1 HSP90AA1 LIN7C NPY TGFA BGN MFAP5 HSP90B1 SPARC ADAMTS3 MFGE8 MMP2 TNFSF9 SEMA6A BMP2 INHBB APLN SEMA5A DBP SEMA4A PSEN1 HLA-B ANGPTL4 EFNA1 FARP2 AGTRAP ACTR2 SPTAN1 WNT2 SPP1 NID1 ARPC5 VCAN BMP6 DLL3 ARF6 LTB LAMA4 MIF RPS19 COL6A2 CXCL5 SLIT2 MFAP2 LGALS9 LRIG1 BMP1 CXCL3 C5 DKK1 PTN ADAM17 LAMA2 EGF NAMPT GDF11 VIM COL1A2 EFNA5 TNFSF12 TCTN1 FAT4 VEGFD COL5A3 ADAM10 PYY COLQ PDCD1LG2 SEMA4D MEGF10 TG COL4A6 PF4 B2M EFNA2 IL11 FBLN2 PTGS2 FBLN1 IL32 ANGPTL2 DKK3 GNAI2 SLIT3 ECM1 GNAS LGALS1 CXCL14 NLGN2 ICAM1 TIMP3 POSTN BDNF SIRPA ICAM4 TNFSF10 LTBP1 SIRPB2 APOD FBN1 TGM2 MMP1 EFEMP2 IGF1 COL5A2 LAMC1 FGF14 IL11RA LAMA5 SEMA3A NRG4 TXLNA CD47 SEMA3D MTMR4 COL4A5 PRSS3 ANGPT1 OMG COL12A1 CSPG4 CALM3 GNB3 COL4A2 SORBS1 VCAM1 SOCS2 COL7A1 CALM1 JAG1 F12 ADAM15 LAMB3 ITGAV TNFSF4 COL4A1 AFDN ZP3 COL4A4 WNT2B ANGPT2 LTBP3 EREG SELPLG BMP4 CCN1 ANOS1 IL1RAPL1 ADA CXCL1 COL3A1 ETV5 THBS1 ANXA2 NGF DKK2 LGALS8 CXCL8 EFEMP1 COL27A1 COL6A1 TLN1 CTHRC1 ANG FABP5 ANGPTL1 PLTP TOR2A PSG5 F10 ADAM23 PGF FGF2 BTC FGF5 CNTN3 COL8A1 FN1 ADAM12 CCN3 SEMA3C HSPA1A ST6GAL1 CALM2 TGFB2 SLITRK5 SERPINE1 PLAU GREM1 SEMA4B CXCL11 FGF1 RTN4 WNT9A AREG ADM MELTF ERFE EFNA4 INHBA KITLG BMP5 ANXA1 CCL2 MYL9 COL9A3 IL33 NPTX2 LGALS3BP LAMB2 SPON2 TNC SEMA4C CKLF TGS1 CD55 ENTPD1 GDF15 CALR NLGN1 MMP7 COL6A3 HMGB1 HSPG2 TIMP2 VEGFA BSG VEGFB THBS3 S100A4 PTDSS1 PDGFD NECTIN3 EFNB1 LRPAP1 COL1A1 VEGFC PTPN6 FGFR3 APP PSAP JAM3 CCL14 MMRN2 PTHLH LAMC2 LUM NTNG1 SEMA3B DLL4 PDGFA EDN1 LRP1B NCAM1 APOC1 THY1 SEMA6B TNFSF15 HGF AGRN ALCAM MFNG APOA1 SELE LRRC4B COPA TGFB1 APOE PROS1 PDGFC MXRA5 SPTBN2 PRSS2 VCL TFPI LAMA1 S100A10 SEMA3E JAG2 WNT5A NXPH1 RIMS2 DLK1 CXCL6 HSPA4 PIGF LMAN1 IFNE EFNB2 LAMB1 BMP8A GAS6 LRIG2 HEBP1 NRG1 QDPR HLA-A IGF2 RSPO3 FGF12 NTN1 CCN2 SERPING1 COL22A1 CD99 DNAJB11 WNT5B YBX1 PLAT IGFBP4 FAM3C SCUBE2 SDC2 HBEGF HSPA8 A2M NRXN3 ADAM9 S100B GRN COL5A1 FGF13 OLFM2 IL15RA HRAS CD59 HAS2 SERPINE2 COL18A1 COL13A1 GDNF EDIL3 PKM TGFB3 CLEC11A NUCB2 THBS2 C3

Column: ADHM-15-0-s002.xlsx-Sheet_1-receptor_complex
Genes (342): PILRB SORL1 SDC4 ROR2 ADGRE5 GPIHBP1 SMAD3 ATRN MRC2 TIE1 MUSK UNC5C FZD7 NOTCH1 TSPAN14 IFITM1 TNFRSF10D ITGA3 LRP1 ALK NLGN2 KCNQ5 F2R TNFRSF10A VANGL2 MAGED1 ERAP1 MERTK TRPV1 SLC1A5 CLEC14A CRLF1 STX1A PTGER2 ITGA10 AQP1 IGF1R TFRC TSPAN17 FPR3 EPHA4 AGER CD93 ITGA6 DAG1 TNFRSF12A TSPAN5 RYK ITGA11 CCBE1 TGFBR1 PTPRK DYSF RHBDF2 ROBO4 NT5E EPHB4 TLR4 KCNQ3 SDC3 ITGAV F2RL3 CDH11 FGFR3 IL1RAPL1 ADRB2 RHBDL2 LRP6 GREM2 ROBO1 ADCY8 GPR37 TNFRSF6B ACKR1 EPHA5 EPHA3 ITGA2 BCAM ITGA4 BEX3 AR ITGA1 PTPRB AMFR NLGN1 ROR1 ACKR3 CD82 CD63 SIRPA NOTCH4 APLP1 LIFR SCN8A PROCR TSPAN12 TNFRSF25 RPSA PTK7 IL13RA2 PLXNA4 FGFR1 ITGB4 FZD8 BMPR1A APLP2 PLXNB1 BAMBI GFRA1 PLPP6 IL36R SMAP1 CDH10 TEK RGMB FZD3 PTPRF NPTXR IL6R NRP1 PDGFRB FLT1 NRXN3 ASGR1 MCAM ADCY9 CXCR4 TNFRSF21 GJB2 F2RL1 STX4 S1PR2 GPC4 DCHS1 EPHA2 VASN UNC5D TNFRSF11B GRIN2D ITGB5 ABCA1 LRP4 MET ITGA5 CLEC2D ROBO3 EGFR CD69 ADGRL4 SMO CACNA1C HFE ENG TMEM67 CDH5 LY96 ESAM STAB1 TNFRSF4 RAMP1 NCAM2 TGFBR2 LRP8 CNTNAP1 ERBB2 PARD3 FGFRL1 AXL PTGER4 NUCLEOLIN NOTCH2 ADGRV1 LDLR MGRN1 SCN5A CELSR1 ZNRF3 APLNR CD9 CD248 KIT LSR PLXNA3 HLA-DPA1 ADGRL1 BMPR2 EPOR NECTIN1 ADCY7 DCBLD2 NETO2 ITGB8 FPR1 KLRD1 CALCRL FZD1 HTR1B PVR PECAM1 CD46 COLEC12 STX3 PLXNB2 DDR2 VSIR RIPK1 CD40 GPNMB LRRN3 IGF2R AGTR1 SLC16A1 EDNRA CD44 TNFRSF1B NECTIN2 IL18BP ITGB3 PLXDC2 PTPRS PLD2 ADGRE2 GLG1 CAV1 TNFRSF1A MCFD2 DPP4 RAMP2 SCARF1 TRADD TGFBR3 DSCAM VLDLR FZD2 ITGA9 ACTR2 ADORA2A EPHB2 UNC5B EPHB6 PLAUR TSPAN15 S1PR1 GPC2 PLXNA2 TRAF2 C5AR1 TNFRSF10C CD99L2 PLXND1 ACVRL1 NRP2 CANX ITGA7 KDR JMJD6 DIP2A FLT4 PTPRJ FZD6 ACVR1 DDR1 TNFRSF19 CD151 FGFR2 KIDINS220 APP ROBO2 PTPRA SLC16A7 NCSTN LPAR3 TNFRSF14 ITGB1 CADM1 ATP5F1B SORCS2 PLXNA1 LAMP1 THBD CD47 PDE1C EDNRB THY1 MFAP3L NEO1 ADGRG1 LGR4 LRP5 SCARB1 TYRO3 NRCAM PTPRG CSPG4 FAS F3 PDCD2 S1PR3 GABBR2 CHL1 IL17RC SDC1 HMMR PDGFRA LYVE1 PTPRD PRTG TNFRSF10B PILRA EPHB1 HLA-DPB1 NOTCH3 KCNN4 CD81 SDC2 RXRA NTRK2 RACK1 FAP LRP10 CD74 CHRM3 TPO PTPRZ1 FZD4 CNR1 LRRC4C GPC1 FZD5 PLSCR4 ADORA2B MYLK HAVCR2 PLD1 LPP SORT1 KREMEN1 ANTXR1 PTPRU INSR LEPR BMPR1B
